Source: Rummagene, which extracts columns of genes from supplementary tables. Genes are given as human symbols even where the study used another organism, and not in the table's order.

Genes (31): ALG9, NPBWR2, CSRP1, PDE1C, CYTL1, LGALS3BP, COL4A2, ALX4, TBX20, ZC3H12D, HS3ST3B1, PCDHB6, JUP, DNAAF3, PGAP2, RNF150, VPS28, TSPAN4, ARL8A, PRR5L, TMCO6, UBE2C, RAB31, COL1A2, RASIP1, PLIN1, SPON2, NELL2, CDK20, SEMA6C, PLXNB1
Column: v319.xml-Table_3-Nearest_gene

Genes (7): PF4, CCDC169-SOHLH2, B4GALNT4, HHIPL1, HS6ST1, PEG10, SLC35F3
Column: v319.xml-Table_4-Nearest_gene

Genes (11): SLC17A3, UCN, MYOM2, SMAD3, GLIPR1L2, ASCL2, SH3BP2, MGMT, TUBGCP5, LYNX1, BCL9L
Column: v319.xml-Table_5-Nearest_gene

Genes (5): NRIP2, SLC4A2, SH3BP2, C2CD4B, HS6ST1
Column: v319.xml-Table_6-Nearest_gene

Paper: PMC11156223
